Source: Rummagene, which extracts columns of genes from supplementary tables. Genes are given as human symbols even where the study used another organism, and not in the table's order.

Genes (30): CTNNA2, MLXIPL, ACKR5, PODXL, GCKR, ALDH2, AUTS2, CADM2, SERINC2, ARID4A, FTO, POR, NRCAM, HLA-DOA, ANXA9, AGBL2, NRM, PDSS2, SERPINC1, OR8U8, MC4R, SEC16B, FIBIN, AHR, CSDC2, ABCG2, AKAP6, TMEM18, KLB, PECR
Column: v1.xml-Table_2-Closest_gene_s

Paper: PMC7047661
